Paper: PMC5065602
Gene lists read by software from the paper's tables and supplementary files (Rummagene). Names were converted to human gene symbols, whatever the organism studied; row order is not kept.

Column: 439_2016_1717_MOESM4_ESM.docx-0-Gene
Caption: Supplementary material 4 (DOCX 30 kb)
Genes (8): ATP7B, ITM2B, KPNA3, PCDH8, RNASEH2B, SETDB2, SUCLA2, SUGT1
